Gene lists read by software from the paper's tables and supplementary files (Rummagene). Names were converted to human gene symbols, whatever the organism studied; row order is not kept.

Genes (6): MYOD1, MYH1, MYH2, MYF5, MYH3, MYF6
Column: cell.2018.0023.nxml-Table-Gene
Caption: normalization to the expression of 18S within each sample. Primers used are listed in **Table 1**  List of Primers Used for Quantitative Polymerase Chain Reaction Analyses18SMYH1MYH2MYH3MYOD1MYF5MYF6Human MYOD1

Paper: PMC6166488
